Paper: PMC8967035 (part 6 of 10)
Source: Rummagene, which extracts columns of genes from supplementary tables. Genes are given as human symbols even where the study used another organism, and not in the table's order.

Column: pone.0262378.s009.xlsx-CPI1612_50_nM_down-ZR751
Caption: RNA-seq differential expression data for MCF7, T47D, and ZR751 cells treated with CPI-1612, Fulvestrant, or combination.Source data for S3A Fig.(XLSX)  Click here for additional data file
Genes (1700): A4GALT, ABCA1, ABCA12, ABCB4, ABCB9, ABCC12, ABCC2, ABCC3, ABCC5, ABCG1, ABHD11, ABHD14A-ACY1, ABHD17C, ABLIM3, ABTB2, ACACB, ACER1, ACKR3, ACOT6, ACOT9, ACP3, ACSBG1, ACSL3, ACSS1, ACTL10, ACVR1, ADAM15, ADAM19, ADAMTS1, ADAMTS15, ADAMTS19, ADAMTS3, ADAMTS4, ADCY4, ADCY6, ADCY9, ADD3, ADGRF1, ADGRF4, ADGRG1, ADGRG6, ADGRL2, ADH1C, ADM, ADORA2A, ADORA2B, ADRA2A, ADRA2C, ADRB1, AEN, AFAP1, AGR3, AGRN, AHDC1, AHNAK, AHR, AJUBA, AKAP1, AKNA, AKR7L, ALDH3B1, ALDH3B2, ALPK3, AMER1, AMIGO2, AMOT, AMOTL1, AMOTL2, AMZ1, ANGPTL4, ANK3, ANKRD2, ANKRD22, ANKRD30B, ANKRD33B, ANKRD34A, ANKRD50, ANPEP, ANXA1, ANXA3, AOPEP, AP1S3, APBB2, APOBR, APOL2, APOL3, APOL6, AQP3, AR, ARAP1, ARC, ARF6, ARFGEF3, ARHGAP10, ARHGAP12, ARHGAP24, ARHGAP27, ARHGAP29, ARHGAP32, ARHGAP35, ARHGAP40, ARHGAP42, ARHGAP8, ARHGEF10L, ARHGEF2, ARHGEF28, ARHGEF3, ARHGEF37, ARHGEF38, ARHGEF6, ARID3A, ARID5A, ARID5B, ARL4A, ARL6IP5, ARRB1, ARRDC1, ARSG, ARSH, ASAP3, ASB13, ASCL2, ATIC, ATOH8, ATOSA, ATP1B1, ATP2A3, ATP6V0A4, ATP6V1B1, ATP8A1, ATP8B1, ATXN1, AUTS2, AVPI1, AWAT2, AXIN2, B3GALT5, B3GNT3, B4GALNT3, B4GALT1, BAG1, BAG3, BAHCC1, BAIAP2L1, BAMBI, BATF, BBC3, BBOX1, BCAR1, BCAR3, BCAS1, BCL11B, BCL2, BCL2L1, BCL3, BCL6, BCL9L, BCOR, BDKRB2, BDNF, BEND3, BHLHE40, BHLHE41, BICDL1, BIK, BKGD, BLK, BLNK, BMF, BMP3, BMP4, BMPR1B, BOC, BOK, BPIFA2, BRINP3, BTG1, BZW2, C13orf46, C14orf132, C1QTNF3, C1QTNF6, C1orf116, C1orf226, C2CD2, C2CD2L, C2CD4A, C2orf72, C5AR2, C6orf132, C6orf141, C9orf152, CA11, CA12, CA2, CA8, CABLES1, CACNA1H, CACNB3, CACNB4, CACNG4, CACNG6, CALHM2, CALML5, CAMK1D, CAMK2N1, CAMKK1, CAMSAP3, CANT1, CAP2, CAPN8, CAPN9, CARD10, CARD14, CASKIN2, CASQ2, CASTOR1, CASZ1, CATSPERB, CBFA2T3, CBLC, CBLN2, CBR3, CBX2, CBX4, CCDC120, CCDC125, CCDC154, CCDC170, CCDC6, CCDC85A, CCDC85C, CCDC88C, CCDC9B, CCL28, CCN2, CCND1, CCNG2, CCNJL, CCNO, CCR1, CCSER1, CD101, CD24, CD55, CDC25B, CDC42EP1, CDC42EP2, CDC42EP3, CDC42EP4, CDH1, CDH3, CDK6, CDKN1A, CDKN1B, CDR2L, CDV3, CDYL2, CEACAM7, CEBPA, CEBPB, CEBPD, CECR2, CELSR2, CEMIP2, CEP126, CERK, CFAP45, CGN, CHML, CHRM1, CHST15, CISH, CITED1, CITED2, CITED4, CLCF1, CLDN1, CLDN2, CLDN3, CLDN4, CLDN8, CLEC2D, CLEC3A, CLIC1, CLIC3, CLIC5, CLIP4, CLMB, CLMN, CLN3, CLUH, CMBL, CMTM8, CMYA5, CNN2, CNN3, CNOT12, CNR1, COBL, COL17A1, COL4A2, COMT, COMTD1, CORO1A, CORO2A, CPA4, CPAMD8, CPEB1, CPEB2, CPSF4L, CPT1A, CRACR2B, CREB3L1, CREB3L4, CREB5, CRIM1, CRIP2, CRISPLD2, CRYBG1, CSF1, CSGALNACT1, CSRNP1, CTBP2, CTDSP1, CTDSP2, CTDSPL, CTRC, CUEDC1, CXCL10, CXCR4, CXXC4, CXXC5, CYB561, CYBRD1, CYP1A1, CYP1B1, CYP24A1, CYP2B6, CYP4B1, CYRIB, CYS1, CYSRT1, DACH1, DAGLA, DAPK1, DAPK2, DBN1, DBNDD1, DBP, DCAF4, DCPH1, DCST1, DCST2, DDB2, DDI2, DDIT4, DDR1, DEGS1, DEGS2, DENND11, DENND2D, DENND3, DEPTOR, DGKD, DHCR24, DHRS3, DIO2, DKK1, DLG3, DLG5, DLL1, DLX1, DLX2, DLX3, DMD, DMPK, DNAAF8, DNAH10, DNAH11, DNMBP, DOCK11, DOCK2, DOK7, DOP1B, DPP6, DRC3, DSCAM, DSP, DTX4, DUSP10, DUSP14, DUSP16, DUSP2, DUSP4, DUSP5, DUSP8, E2F3, ECE1, EDA2R, EDARADD, EDN1, EDN2, EEF2K, EEIG1, EFCAB3, EFEMP1, EFHD1, EFNA1, EFNA3, EFNA4, EFR3B, EGFL8, EGLN2, EGLN3, EGR3, EHBP1L1, EHD1, EHD2, EHF, ELAPOR1, ELF1, ELF3, ELF4, ELFN2, ELL2, ELL3, ELP2, EMP2, ENAH, ENC1, ENPP1, ENTPD2, ENTPD8, ENTREP1, EPAS1, EPB41L1, EPB41L4A, EPB41L5, EPHA2, EPHA4, EPHB4, EPHB6, EPN3, EPPK1, EPS8L1, EPS8L2, ERBB2, ERBB3, ERF, ERRFI1, ESPN, ESR1, ESRP1, ESRP2, ESRRA, ETS2, ETV6, EVA1C, EVL, EVPL, EVPLL, EXPH5, EXT1, EZR, F12, F7, FAM110A, FAM110C, FAM135B, FAM13A, FAM167A, FAM174B, FAM20C, FAM241A, FAM43A, FAM53B, FAR2, FASN, FBLN5, FBXL16, FBXO32, FBXW10, FDFT1, FGB, FGD3, FGFR2, FGFR4, FHDC1, FHL2, FHOD1, FJX1, FLII, FLNB, FLRT3, FMN1, FN1, FNBP1L, FNDC11, FOSL2, FOXA1, FOXA3, FOXD2, FOXI1, FOXJ1, FOXO6, FOXP1, FOXP2, FOXP4, FPGS, FRAT1, FRAT2, FRK, FRMD4A, FRMPD3, FSIP2, FUT2, FUT3, FUT8, FUT9, FZD4, GAB2, GADD45B, GADD45G, GAL3ST2, GALE, GALNT10, GALNT12, GALNT6, GALNT7, GAN, GAREM1, GAS2L1, GASK1B, GATA3, GATA6, GBP2, GBP3, GCLC, GCNT1, GCNT2, GDF15, GDPD3, GGT1, GGT6, GHR, GIPC1, GIPR, GLI3, GLIS2, GLUD2, GLUL, GLYATL3, GNAI1, GNB1L, GNL3, GOLGA7B, GPAT3, GPD1L, GPR139, GPR141, GPR157, GPR37, GPR37L1, GPR39, GPR87, GPRC5A, GPRC5C, GPRIN3, GPX2, GRAMD2A, GRB10, GRB7, GREB1, GREP1, GRHL1, GRHL2, GRHL3, GRIK3, GRIK4, GRIN2B, GRM4, GRPR, GSDMB, GSDMC, GSE1, GTF2E1, GTF2IRD1, GUCD1, GUCY1A1, GUCY1A2, GULP1, GZMM, HAGHL, HCAR1, HDAC11, HDAC5, HDAC7, HEATR4, HEG1, HERPUD1, HES1, HES2, HES7, HEY2, HGD, HID1, HILPDA, HIP1R, HIVEP1, HIVEP2, HIVEP3, HK1, HK2, HMCN1, HMOX1, HNMT, HOXC10, HOXC11, HOXC13, HOXC4, HOXC6, HOXC8, HPGD, HPX, HR, HRH1, HRH3, HS3ST3A1, HS3ST3B1, HS3ST6, HSBP1L1, HSD11B2, HSD17B2, HSH2D, HSPB1, HSPG2, HTR1D, ICOSLG, ID1, ID2, ID3, IER2, IER3, IER5, IER5L, IFI44, IFIH1, IFITM10, IGF1R, IGF2BP2, IGFBP4, IGFBP5, IGFL1, IGSF22, IGSF3, IGSF9, IKZF2, IL12A, IL17RE, IL1R1, IL20, IL27, IL6R, IMPDH1, INAVA, INF2, INHBB, INPP4B, INPP5D, INPP5J, INSYN1, IQANK1, IQCE, IQCJ-SCHIP1, IQGAP2, IRF1, IRF2, IRF2BP2, IRF2BPL, IRS1, IRS2, IRX3, IRX5, IRX6, ISG20, ITGA2, ITGA5, ITGA6, ITGB4, ITGB6, ITPK1, ITPKC, ITPR1, ITPRIPL2, IVL, IYD, JADE2, JAG2, JARID2, JAZF1, JDP2, JPH1, JUNB, JUP, KALRN, KANTR, KAT6B, KAZALD1, KCNC3, KCNE4, KCNF1, KCNH1, KCNJ11, KCNK2, KCNK5, KCNK6, KCNN4, KCNS3, KCTD1, KCTD15, KDM2A, KDM6B, KDM7A, KHNYN, KIAA0040, KIAA0513, KIAA1217, KIAA1549, KIAA1671, KIF12, KIF13B, KIF16B, KIF5C, KIFC3, KIT, KITLG, KL, KLF10, KLF11, KLF12, KLF13, KLF16, KLF3, KLF4, KLF5, KLF6, KLF7, KLF9, KLHDC7A, KLHDC7B, KLHL13, KLHL30, KLHL38, KLK4, KLLN, KLRG2, KMT5C, KPNA7, KREMEN2, KRT15, KRT16, KRT18, KRT19, KRT2, KRT23, KRT4, KRT40, KRT8, KRT80, KRT83, KRTAP5-1, KYNU, L3HYPDH, LAD1, LAG3, LAMA5, LAMB2, LASP1, LASP1NB, LAX1, LBHD1, LCP1, LDAF1, LDLR, LDLRAD3, LDLRAD4, LEF1, LEKR1, LENG9, LFNG, LGALS2, LGR4, LHFPL2, LHX1, LHX4, LIMK2, LIN7A, LIPG, LIPH, LIPM, LITAF, LMCD1, LMNA, LMO1, LMO3, LMO4, LMO7, LMTK3, LMX1B, LNX1, LPAR1, LPAR3, LRATD1, LRATD2, LRFN4, LRG1, LRIG1, LRP2, LRP8, LRRC26, LRRC31, LRRC4, LRRC56, LRRC73, LRRC75B, LRRFIP1, LRRK2, LRRN2, LRTM2, LTBP3, LTBR, LURAP1L, LYPD1, LYPD3, LYPD6B, LZTS2, MAB21L4, MACC1, MACIR, MADD, MAFF, MAFK, MAG, MAGI3, MALRD1, MAML2, MAML3, MAP2K3, MAP3K1, MAP3K14, MAP3K5, MAP3K8, MAP7D1, MAPK15, MAPKAPK2, MARCKS, MARK1, MARVELD3, MAT2A, MB, MB21D2, MBNL2, MBOAT1, MBP, MCC, MCIDAS, MCRIP2, MECOM, MED13L, MEF2D, MEPE, MESP1, METRNL, MFNG, MGAM, MID1, MID1IP1, MIDEAS, MIDN, MISP, MISP3, MKX, MLLT3, MLLT6, MLPH, MMEL1, MMP16, MMP9, MMRN2, MNT, MOB3B, MOGAT2, MPHOSPH6, MPP3, MPP7, MPPED1, MPPED2, MPST, MPZL2, MREG, MROH6, MST1R, MSX2, MTA3, MTCL1, MTSS1, MTSS2, MTUS1, MUC1, MUC5B, MXRA5, MYADM, MYB, MYC, MYCL, MYCN, MYEOV, MYLIP, MYO10, MYO16, MYO1B, MYORG, MYPN, MYRFL, MZB1, N4BP3, NAALADL2, NACC2, NAIP, NANOS1, NANS, NAT2, NAV1, NBEAL2, NCCRP1, NCMAP, NCOR2, NDST1, NEBL, NECTIN1, NECTIN2, NECTIN4, NEDD4L, NEDD9, NEK6, NEK8, NFATC4, NFE2L2, NFIA, NFIB, NFKBIZ, NHERF1, NHERF2, NHS, NHSL3, NIBAN2, NINJ1, NOD2, NOG, NOL3, NOL4, NOL4L, NOP16, NOTCH1, NOTCH3, NPIPB11, NPIPB2, NPNT, NPR3, NR1D1, NR1D2, NR1H3, NR2F1, NR2F2, NR2F6, NR3C1, NR4A2, NR6A1, NRARP, NRCAM, NREP, NRG4, NRIP1, NRK, NRP1, NTN4, NUAK1, NUAK2, NUDT4, NUMBL, NUPR1, NVL, NXNL2, NXPH3, NYNRIN, OAS1, ODC1, OLR1, OPHN1, OPN3, OSBPL10, OSBPL5, OSBPL7, OSER1, OSGIN1, OSR2, OTOGL, OTOP3, OVGP1, OVOL1, OVOL2, OXGR1, OXTR, P2RY2, P2RY6, PACSIN3, PAK4, PALM2AKAP2, PALM3, PALMD, PAQR4, PAQR7, PARD3, PARD6B, PARP8, PARP9, PATZ1, PAWR, PAX9, PBX1, PCDH1, PCDH10, PCDH17, PCDH7, PCDHAC2, PCED1B, PCF11, PCMTD1, PCP4, PCSK5, PDCD4, PDE10A, PDE4B, PDE4D, PDGFB, PDGFC, PDLIM5, PDZD2, PDZRN3, PER2, PERM1, PEX11A, PFKFB3, PGCKA1, PGR, PHEX, PHF20, PHF21B, PHF23, PHLDA1, PHLDA2, PHLDB1, PHLDB2, PHLPP1, PIK3AP1, PIK3C2B, PIK3IP1, PIK3R1, PIK3R3, PIM3, PITPNM1, PITX1, PKDCC, PKIA, PKP1, PKP3, PLA2G4F, PLAAT2, PLCB4, PLCD3, PLCE1, PLCH1, PLCL1, PLD1, PLD2, PLEC, PLEKHA6, PLEKHA7, PLEKHB1, PLEKHF1, PLEKHF2, PLEKHG2, PLEKHG4B, PLEKHG6, PLEKHH1, PLEKHH3, PLEKHN1, PLEKHS1, PLGLB1, PLIN1, PLK2, PLLP, PLPP2, PLPP3, PLXDC2, PLXNA2, PLXNA4, PLXNB1, PLXNB2, PLXND1, PMEPA1, PMP22, PNPLA7, PNRC1, POLR1G, POLR3C, POU2AF3, POU2F3, PPARGC1B, PPFIA3, PPFIBP2, PPL, PPM1H, PPM1L, PPP1R13L, PPP1R18, PPP1R3B, PPP1R3C, PPP1R3D, PPP1R9B, PPP2R2C, PPP2R3A, PPP3CA, PPT1, PRAG1, PRDM9, PREX1, PRICKLE3, PRKCD, PRKCE, PRKN, PRLR, PRMT2IP, PROB1, PRODH, PRR15, PRR15L, PRR5, PRRG4, PRRT1B, PRRT2, PRRT3, PRSS22, PRSS27, PRSS8, PRXL2B, PSD3, PSD4, PSG4, PSTPIP2, PTAFR, PTCHD1, PTGER3, PTGES, PTK6, PTP4A2, PTPN12, PTPN13, PTPN14, PTPRH, PTPRJ, PTPRU, PUS10, PWWP2B, PXK, PXMP4, PXN, PYCARD, PYGL, QKI, RAB11FIP4, RAB15, RAB17, RAB20, RAB26, RAB27B, RAB31, RAB3D, RAB3IL1, RAB40C, RAB7B, RABEP1, RAI1, RALGPS2, RAP1GAP, RAP2C, RAPGEF3, RAPGEF6, RAPGEFL1, RAPH1, RARA, RARG, RASA3, RASAL1, RASD2, RASEF, RASGEF1A, RASL11B, RASSF10, RASSF3, RASSF7, RBBP8NL, RBM20, RBM47, RBPMS, RCAN1, RCAN3, RCC2, RDH10, RDH13, REL, REPIN1, RERE, RERG, RETREG1, RFLNA, RFX5, RGL2, RGMB, RGS16, RHBDF1, RHBDL2, RHOB, RHOBTB1, RHOBTB3, RHOH, RHOV, RHPN2, RIN1, RIN2, RIPOR1, RIPOR3, RMND1, RND1, RND3, RNF103, RNF125, RNF144B, RNF145, RNF152, RNF207, RNF213, RNF217, RNF222, RNF223, RNF224, RNF39, RNF44, ROM1, RORC, RPS6KA5, RREB1, RRS1, RTKN, RTL8B, RTN4RL1, RTN4RL2, RUNX1, RUNX2, RXRA, S100A14, S100A16, S1PR3, S1PR5, SACK1B, SACK1F, SACK1H, SAMD11, SAMD12, SAMD4A, SAPCD2, SASH1, SAT1, SBNO2, SCARA3, SCD, SCHIP1, SCIN, SCNN1A, SCNN1G, SDC1, SDC4, SDCBP2, SDR16C5, SECTM1, SELENBP1, SELENOP, SEMA3C, SEMA3F, SEMA4C, SEMA7A, SERINC5, SERPINB2, SERPINE1, SERTAD2, SERTAD3, SERTAD4, SETBP1, SFN, SGMS1, SH2D3A, SH2D4A, SH3BP4, SH3BP5, SH3PXD2A, SH3RF1, SH3RF2, SH3TC1, SH3TC2, SHANK1, SHB, SHISA2, SHISA6, SHLD2, SHOC2, SHROOM2, SHROOM3, SHROOM4, SIDT1, SIK1, SIPA1L3, SIX4, SIX5, SLC11A2, SLC16A3, SLC16A5, SLC16A6, SLC1A2, SLC1A5, SLC22A23, SLC22A5, SLC25A18, SLC25A29, SLC29A2, SLC29A3, SLC2A1, SLC2A10, SLC2A12, SLC2A14, SLC2A5, SLC34A2, SLC35A1, SLC35D4, SLC38A1, SLC38A2, SLC40A1, SLC41A2, SLC43A2, SLC44A2, SLC4A8, SLC52A3, SLC5A6, SLC6A14, SLC6A6, SLC6A9, SLC7A11, SLC7A2, SLC7A5, SLC7A6, SLC7A8, SLC9A1, SLC9A2, SLCO4A1, SLITRK6, SMAD3, SMAD6, SMAD7, SMIM14, SMIM31, SMIM32, SMIM5, SMOC1, SNAPC2, SNED1, SOCS2, SOCS3, SORBS2, SOSTDC1, SOX12, SOX13, SOX2, SOX4, SOX9, SP140L, SP6, SPATA13, SPATA2L, SPDEF, SPINT1, SPIRE2, SPNS2, SPOPL, SPRY1, SPSB1, SPTBN2, SPTLC2, SPTSSA, SPTSSB, SQOR, SQSTM1, SRARP, SRCIN1, SREBF1, SRGAP1, SRMS, SRXN1, SSBP2, SSH3, SSTR2, ST3GAL1, ST3GAL4, ST3GAL5, ST6GAL1, ST6GALNAC2, ST6GALNAC4, STARD10, STARD13, STARD4, STAT6, STC1, STC2, STEAP3, STEAP4, STKLD1, STMND1, STOM, STON1, STX19, STX3, SULT1A3, SULT1A4, SULT2B1, SUSD3, SUSD6, SWAP70, SYBU, SYDE2, SYNC, SYNGR3, SYNPO, SYNPO2, SYT12, SYT15, SYT16, SYT17, SYTL2, SYTL3, SYTL4, SYTL5, TACC1, TACR3, TACSTD2, TAFA2, TANC2, TAOK3, TBATA, TBC1D2, TBC1D30, TBC1D4, TBC1D9, TBL1X, TBL1XR1, TBX1, TC2N, TCAF2, TCEA3, TCF7L1, TCF7L2, TDO2, TEAD1, TEAD2, TEAD3, TEAD4, TENM2, TENT5A, TENT5B, TENT5C, TESMIN, TET3, TFAP2A, TFAP2B, TFAP2C, TFAP4, TFPI, TGFB2, TGFB3, TGFBR2, TGFBR3, TGIF1, TGIF2, THBD, THBS1, THRA, THRB, THRSP, TINAGL1, TJP2, TJP3, TKT, TLCD1, TLE1, TLE3, TM4SF1, TMC1, TMC5, TMC6, TMC7, TMC8, TMCC3, TMEM106A, TMEM131L, TMEM132A, TMEM135, TMEM139, TMEM164, TMEM165, TMEM184A, TMEM184B, TMEM229B, TMEM265, TMEM267, TMEM268, TMEM37, TMEM40, TMEM45B, TMEM52B, TMEM63A, TMEM63C, TMEM79, TMEM86A, TMEM88, TMPRSS13, TMPRSS2, TMT1A, TMTC2, TNFAIP2, TNFAIP8, TNFRSF11B, TNFRSF12A, TNFRSF19, TNFRSF1A, TNFRSF21, TNFSF10, TNFSF15, TNK2, TNNI2, TNRC18, TNS1, TNS2, TNS3, TNS4, TOB1, TOX3, TP53I11, TP53INP2, TP63, TPBG, TPCN1, TPD52L1, TPO, TPRN, TRAF3IP2, TRAF4, TRAF5, TRERF1, TREX1, TRIB1, TRIB2, TRIB3, TRIL, TRIM14, TRIM16, TRIM27, TRIM29, TRIM3, TRIM31, TRIM47, TRIM55, TRIM71, TRIM8, TRIM9, TRIP10, TRIP6, TRNP1, TRPM4, TRPS1, TRPV6, TSC22D1, TSC22D3, TSHZ2, TSKU, TSPAN14, TSPAN15, TSPAN5, TSPAN9, TTC39A, TTC39C, TTC6, TTC7A, TTC9, TUBA3D, TUBAL3, TUFT1, TWNK, TXNRD1, UBE2QL1, UBL3, UBL4A, UBTD1, UBTD2, UGCG, UNC13D, UNC5A, UNC5B, UNC5C, USP3, USP53, UST, VASN, VASP, VAV1, VAV3, VDR, VEGFA, VEGFC, VEPH1, VGLL1, VIPR1, VIT, VLDLR, VPS37B, VPS37C, VTCN1, VXN, WDFY2, WDR64, WDR97, WFS1, WNT4, WNT5A, WNT6, WNT7B, WNT9A, WWC1, WWC2, WWC3, XBP1, XKRX, YAP1, YPEL3, ZBTB10, ZBTB2, ZBTB42, ZBTB7A, ZBTB7B, ZBTB7C, ZC3H12A, ZC3H4, ZCCHC2, ZFAND5, ZFHX3, ZFP36L1, ZFP36L2, ZHX2, ZMAT4, ZMIZ1, ZNF217, ZNF296, ZNF385A, ZNF395, ZNF444, ZNF467, ZNF469, ZNF488, ZNF503, ZNF516, ZNF521, ZNF608, ZNF703, ZNF704, ZNF710, ZNF750, ZNF827, ZNF860, ZNFX1, ZNRF1, ZNRF2, ZP2, ZSWIM4

Column: pone.0262378.s009.xlsx-CPI1612_50_nM_up-MCF7
Caption: RNA-seq differential expression data for MCF7, T47D, and ZR751 cells treated with CPI-1612, Fulvestrant, or combination.Source data for S3A Fig.(XLSX)  Click here for additional data file
Genes (944): AASDH, AASS, ABCB1, ABCC6, ABHD3, ABLIM2, ACADS, ACSL4, ACTRT3, ACVR1C, ADAP2, ADGRF3, ADPRM, AGFG2, AKAP19, AKAP5, ALG10, ALG10B, ALKBH3, AMACR, AMBRA1, AMIGO3, AMMECR1, ANKAR, ANKRA2, ANKRD26, ANKRD42, ANTXR1, AP3B2, APBB1, APC, APOOL, ARG2, ARHGAP26, ARHGAP44, ARK2N, ARL13B, ARL15, ARL4D, ARL6, ARMCX1, ARMCX2, ARSK, ARX, AS3MT, ASAH2, ASB8, ASF1B, ASNS, ASPHD2, ASPM, ASRGL1, ATAD2, ATG4A, ATL1, ATP10D, ATP1B2, ATP6V1B2, AZIN2, B3GLCT, B3GNT4, B4GALT4, B4GALT6, BAIAP3, BATF2, BBS10, BBS12, BBS5, BBS7, BBS9, BCAS2, BCORL1, BDH2, BET1, BEX2, BEX4, BEX5, BIRC2, BMAL2, BMP6, BPGM, BSN, BTBD3, BTG3, BTN2A2, BTN3A1, C10orf88, C18orf54, C19orf38, C1GALT1, C1GALT1C1L, C1QL4, C1orf115, C22orf23, C3orf80, C5orf24, C9orf72, CA13, CAMK1, CAPRIN2, CASP8AP2, CCDC117, CCDC121, CCDC126, CCDC136, CCDC138, CCDC15, CCDC163, CCDC171, CCDC191, CCDC28A, CCDC69, CCDC71L, CCDC82, CCDC88A, CCDC97, CCN1, CCNE2, CCP110, CD163L1, CD38, CD83, CDADC1, CDC14B, CDC27, CDC42EP3, CDC5L, CDIN1, CDK14, CDK20, CDK5R1, CDK5R2, CDKL5, CDKN2D, CENPE, CEP170, CEP19, CEP44, CEP57L1, CEP63, CEP78, CEP97, CFAP184, CFAP20, CFAP210, CFAP46, CFAP57, CFAP69, CFL2, CGAS, CGRRF1, CHAC1, CHAC2, CHAF1B, CHCHD7, CHIC2, CHRM3, CHRNB1, CHST10, CHST12, CHST7, CHSY3, CHUK, CKAP2, CKAP2L, CKMT2, CLDN12, CLGN, CLIP2, CLSPN, CLTCL1, CNTRL, COG6, COMMD2, COMMD8, COQ10A, COQ10B, CPEB4, CPLANE1, CPS1, CRADD, CREBRF, CRISPLD1, CRLF3, CRYBG2, CSNK1G1, CSPG5, CSRNP2, CSRP2, CTH, CTSO, CWC22, CYB5R4, CYLD, CYP2U1, CYP46A1, CYP4F3, CYTH3, DACT3, DBR1, DCAF8L1, DCDC1, DCLRE1A, DCLRE1B, DCP1A, DDN, DDX59, DENND2C, DEPDC7, DHDH, DHFR2, DISP1, DIXDC1, DLG2, DLGAP2, DLK2, DLL4, DMBX1, DMRT2, DNAAF11, DNAAF4, DNAJB4, DNAJB5, DNAJC24, DNAJC28, DNAJC6, DOCK4, DOLPP1, DPF1, DPF3, DPYSL2, DPYSL4, DPYSL5, DRP2, DSE, DSN1, DTL, DTWD2, DTX2, DUSP18, DUSP19, DYRK3, DZIP1, E2F7, EAF2, EBF3, EFNB1, EGR1, EHD3, EHHADH, EID2B, EIF5A2, ELAC1, ELMOD3, ELOVL3, ELOVL4, ELOVL7, EMILIN2, ENOX2, ENPP4, ENTPD7, EOMES, EPC1, EPDR1, ERICH5, ERO1B, ESAM, ESCO2, ESR2, ESYT3, ETFDH, EVA1B, EXO1, EXO5, EXOG, EXT1, EYA1, F2R, FA2H, FAAP24, FAM111B, FAM114A2, FAM117A, FAM124A, FAM135A, FAM13A, FAM161B, FAM169A, FAM184A, FAM220A, FAM221A, FAM222A, FAM229B, FAM241B, FAM78A, FBP2, FBXL3, FBXO3, FBXO33, FBXO43, FBXO48, FGD1, FLT4, FNIP2, FOXD3, FOXI3, FPGT, FRMD5, FRS3, FSCN1, FYN, FZD9, GALC, GBP4, GBX2, GCA, GDPD1, GET1-SH3BGR, GFI1, GFPT2, GIN1, GJA3, GJB5, GLDC, GMCL1, GMNN, GNE, GNMT, GOLGA8H, GOLGA8M, GOLGA8N, GPAM, GPATCH11, GPR132, GPR155, GPR176, GPR27, GPRASP2, GPX8, GRK5, GRM2, GTF2B, GTF3C3, GTPBP8, GUCA1B, HAS3, HAUS3, HBEGF, HELQ, HELZ2, HEXIM1, HEYL, HLA-DMB, HOXA13, HOXA6, HOXA7, HOXB13, HOXD1, HPCAL4, HPF1, HRH2, HSF2, HSPA12A, HSPA13, HSPA2, HSPE1-MOB4, HTR2C, HUS1, HYCC1, HYCC2, IFI27L1, IFIT5, IFT46, IFT52, IFT56, IFT70A, IFTAP, IGSF9B, IKBIP, IL1RAP, IL20RB, IMPA1, INPP1, INPP5E, INTS15, INTU, IQCC, IQUB, IRAK2, IRF7, ISL2, ITGA1, ITM2C, JCAD, KATNAL1, KATNAL2, KBTBD11, KBTBD8, KCNG1, KCNK13, KCNN2, KHDRBS3, KIAA1191, KIAA1586, KIF14, KIF15, KIF21B, KIF3A, KIF5C, KIFAP3, KIZ, KLF15, KLF2, KLHL20, KLHL7, KLHL8, KPNA5, KRABD4, KRABD5, KRR1, LANCL1, LCA5, LEPR, LGMN, LIG4, LIN52, LIPJ, LIX1L, LMTK2, LNPK, LRAT, LRCH3, LRGUK, LRIF1, LRP1, LRP12, LRRC37A3, LRRC49, LRRC57, LRRC8C, LRRIQ1, LRRIQ3, LRWD1, LSM11, LSM6, LTK, LYRM9, LYSMD1, LYSMD4, LZTS3, MAGEE1, MAGEH1, MANEA, MAP1A, MAP1B, MAP2K6, MAP6, MAP6D1, MAP9, MAPK8, MAPKBP1, MAPRE2, MATCAP2, MCTP1, MED30, MGAT2, MGAT3, MIER3, MINPP1, MITF, MKRN2OS, MKS1, MLNR, MND1, MNS1, MOCS1, MORN2, MOSPD1, MR1, MRAS, MSANTD4, MST1, MSX1, MTBP, MTMR9, MTX3, MUC15, MYBL1, MYEF2, MYLK, NAP1L2, NAP1L3, NAP1L5, NBN, NCAN, NCAPG, NECAP2, NEDD1, NEK10, NEU3, NEXMIF, NGFR, NKX2-8, NKX3-1, NKX3-2, NME7, NMNAT2, NMNAT3, NPHP1, NR4A3, NRDE2, NRG4, NSL1, NSMCE3, NUDT11, NUDT17, NXF1, NXN, OAZ2, OCRL, ODAD2, ODF2L, OGDHL, ONECUT1, ONECUT2, OR2J3, OSCAR, OTUB2, OTUD3, OTUD7A, OTULIN, P3H1, PABIR1, PABIR3, PABPC5, PACC1, PAG1, PAPPA, PAQR3, PARD6G, PAX5, PCDHA1, PCDHA5, PCDHA8, PCDHA9, PCDHB10, PCDHB12, PCDHB13, PCDHB14, PCDHB5, PCDHB7, PCDHB9, PCDHGA11, PCDHGA6, PCDHGA7, PCDHGA9, PCDHGB1, PCDHGB5, PCDHGB6, PCDHGC4, PCLO, PCNX4, PCP4L1, PCTP, PCYOX1L, PDE2A, PELI1, PGBD1, PHF20L1, PIGC, PIGH, PITX2, PJA1, PKN3, PLAC1, PLAG1, PLAGL1, PLCG2, PLCL1, PLCXD2, PLD4, PLEKHO2, PLPPR5, PLRG1, PNPLA8, POGLUT2, POLB, POLK, POMGNT2, POPDC1, POU3F2, POU4F3, PPFIA4, PPIL4, PPM1E, PPP2R5B, PRKACB, PROZ, PRR29, PRSS12, PRUNE1, PSMC3IP, PSTK, PTPRA, PUS3, PYGO1, QNG1, R3HCC1, RAB11FIP2, RAB19, RAB23, RAB2B, RAB32, RAB6B, RAB8B, RAET1G, RALGAPA1, RAPGEF2, RBM11, RBM14, RBM14-RBM4, RBM22, RCAN1, RCBTB1, RCBTB2, RDM1, RECK, RECQL, REEP2, RFESD, RGL1, RGS2, RGS9, RHEBL1, RIC8B, RIMBP3B, RIT1, RLN1, RLN2, RMDN2, RND1, RNF182, RNF185, RNF19B, RNF41, RNF6, RNF8, RNFT1, RNFT2, ROPN1L, RP2, RTL5, RUNX3, RWDD3, SACS, SALL2, SAMHD1, SAMTOR, SAXO6, SCAI, SCAND3, SCML2, SCN8A, SCRT1, SDC2, SEC22A, SEMA3G, SEMA4F, SEMA6C, SERPINB8, SERPINB9, SERPINI1, SESN3, SGCB, SGO1, SGSM1, SGTB, SHC3, SHLD1, SHOX2, SHROOM1, SIKE1, SIRT4, SKA1, SKP2, SLAIN1, SLC12A6, SLC22A17, SLC23A2, SLC25A4, SLC25A42, SLC31A2, SLC35A5, SLC35E4, SLC36A1, SLC37A2, SLC37A3, SLC45A1, SLC45A4, SLC47A1, SLC4A1AP, SLC60A2, SLC67A2, SLC8B1, SLF1, SLU7, SMG8, SMIM2, SMIM3, SMIM35, SMPD1, SNAPC1, SNN, SNORC, SNRNP27, SOAT1, SOCS7, SORBS1, SP4, SP9, SPATA31H1, SPATA7, SPC25, SPINDOC, SPRTN, SPRY3, SPSB4, SPTLC3, SPTY2D1, SREK1IP1, SRSF4, ST3GAL2, ST3GAL3, STAMBPL1, STARD5, STIMATE, STOML1, STOX1, STPG1, STX7, STXBP4, STXBP5L, SYCP2L, SYN1, SYNE1, SYNM, SYP, SYT11, TAFA4, TANGO6, TARS3, TBC1D19, TBC1D22B, TBC1D31, TBC1D8B, TBPL1, TCAF1, TCF19, TCTN2, TERF2IP, TES, TEX9, TFIP11, THAP1, THAP10, THAP3, THEMIS2, THUMPD1, TIGD3, TIPE3, TIPIN, TLCD4-RWDD3, TLE4, TLN2, TM6SF1, TMCC2, TMED7-TICAM2, TMED8, TMEFF1, TMEM128, TMEM151A, TMEM169, TMEM17, TMEM170B, TMEM171, TMEM179, TMEM182, TMEM184C, TMEM209, TMEM237, TMEM263, TMEM39A, TMEM47, TMEM67, TMEM68, TMEM81, TMOD2, TMT1B, TMX4, TNFAIP3, TNFRSF11A, TPST1, TPST2, TRA2A, TRABD2B, TRAF1, TRAM1L1, TRIM21, TRIM23, TRIM36, TRIM68, TRIM9, TRMT1L, TRPV4, TSPAN33, TSPAN6, TTBK2, TTC33, TTC5, TTL, TTN, TTPA, TTPAL, TUBB2A, TUBB3, TUBB4A, TYW1B, UBASH3B, UBE2D1, UBE2W, UBLCP1, UCP1, ULBP1, ULBP2, ULBP3, USB1, USP30, VCAM1, VWDE, WARS2, WDCP, WDR17, WDR47, WDR7, WHAMM, XDH, XRRA1, YIPF4, YOD1, YPEL2, ZBTB18, ZBTB38, ZBTB41, ZBTB8B, ZC3H6, ZC3HC1, ZC4H2, ZCCHC24, ZCCHC4, ZDBF2, ZDHHC11B, ZDHHC13, ZFAND4, ZFAT, ZFP14, ZFP30, ZFP69, ZGLP1, ZIC3, ZKSCAN4, ZKSCAN5, ZKSCAN8, ZNF10, ZNF100, ZNF112, ZNF160, ZNF18, ZNF181, ZNF211, ZNF221, ZNF222, ZNF225, ZNF227, ZNF234, ZNF268, ZNF273, ZNF280A, ZNF281, ZNF287, ZNF304, ZNF322, ZNF354C, ZNF391, ZNF419, ZNF420, ZNF430, ZNF432, ZNF440, ZNF445, ZNF449, ZNF45, ZNF483, ZNF484, ZNF491, ZNF510, ZNF521, ZNF527, ZNF528, ZNF530, ZNF540, ZNF543, ZNF546, ZNF568, ZNF569, ZNF570, ZNF585A, ZNF585B, ZNF611, ZNF614, ZNF615, ZNF619, ZNF658, ZNF680, ZNF681, ZNF684, ZNF697, ZNF699, ZNF708, ZNF709, ZNF737, ZNF774, ZNF776, ZNF790, ZNF793, ZNF805, ZNF816, ZNF821, ZNF829, ZNF850, ZRANB1, ZSCAN18, ZSCAN26, ZUP1, ZYG11B

Column: pone.0262378.s009.xlsx-CPI1612_50_nM_up-T47D
Caption: RNA-seq differential expression data for MCF7, T47D, and ZR751 cells treated with CPI-1612, Fulvestrant, or combination.Source data for S3A Fig.(XLSX)  Click here for additional data file
Genes (1054): AASDH, AASS, ABHD10, ABL2, ABRAXAS2, ACBD3, ACSL4, ACTRT3, ACVR1C, ACVR2A, ADAP2, ADAT1, ADO, ADPRM, AGFG2, AGGF1, AGMO, AKAP12, AKAP5, ALG10B, ALS2, AMACR, AMMECR1, AMPD3, AMPH, ANAPC10, ANKRA2, ANKRD40, ANKRD42, ANKRD46, ANKRD65, AP1S3, AP4E1, AP5S1, APC, AREL1, ARG2, ARHGAP26, ARK2N, ARL13B, ARL5A, ARL5B, ARL6, ARL6IP6, ARMC1, ARMCX1, ARMCX5, ARNT2, ARRDC4, ARSK, ASAH2, ASAH2B, ASB3, ASB6, ASPHD2, ASPNAT, ASTE1, ATAD2, ATAD5, ATG2B, ATL2, ATP6V0A2, ATRX, ATXN1L, AUH, B3GALNT1, B4GALT6, BBS10, BBS5, BBS7, BCL2L15, BCLAF1, BICD1, BIRC3, BLOC1S5, BMAL2, BOD1L1, BPGM, BSN, BTAF1, BTBD10, BTN2A1, BTN3A3, BUD13, C10orf88, C17orf58, C1GALT1C1L, C21orf91, C2orf42, C3orf38, C3orf70, C3orf80, C5, C5orf22, C5orf24, C7orf25, C9orf40, C9orf72, CA13, CAAP1, CAB39, CACHD1, CAND2, CAPN6, CASP8AP2, CCBE1, CCDC121, CCDC126, CCDC138, CCDC15, CCDC163, CCDC171, CCDC174, CCDC28A, CCDC59, CCDC82, CCDC88A, CCNE2, CCNJ, CCNT1, CCP110, CCSAP, CD83, CDC14B, CDC23, CDC25A, CDC37L1, CDC40, CDC5L, CDH19, CDK20, CDK5R1, CDKL5, CDON, CENPC, CENPL, CENPQ, CENPV, CEP120, CEP19, CEP44, CEP83, CEP97, CFAP20, CFAP65, CFHR1, CGGBP1, CGRRF1, CHAC2, CHAF1B, CHAMP1, CHIC1, CHIC2, CHMP1B, CHN1, CHRNA7, CHUK, CLCN5, CLDND1, CLSPN, CNEP1R1, CNOT8, COMMD2, COQ10A, COQ10B, CPM, CRACD, CREBRF, CREG2, CRISPLD1, CRLF3, CROT, CSGALNACT2, CSNK1G1, CSRNP2, CSTF2T, CTH, CTSO, CTTNBP2NL, CUL5, CWC22, CYB5R4, CYBB, CYP27A1, CYP2U1, DBR1, DCAF17, DCLRE1A, DCLRE1B, DCP1A, DDHD1, DDN, DDX59, DENND2C, DENND5B, DEPDC1, DEPDC7, DGKE, DHX30, DHX35, DISP1, DLK2, DLL4, DMRT2, DNA2, DNAJC12, DNAJC24, DNAJC27, DNMBP, DOCK8, DOLPP1, DOP1A, DPF3, DPYSL3, DSCC1, DSEL, DTWD1, DTWD2, DUSP11, DUSP18, DYRK3, DZANK1, E2F7, EAF1, EDRF1, EEF1AKMT1, EFCAB12, EFCAB6, EFCAB7, EFNB1, EHD3, EIF1B, EIF2AK3, EIF5A2, ELAVL2, ELOVL3, ELOVL4, ELOVL7, EML5, EML6, ENDOD1, ENO2, ENOX2, ENPP4, ENTPD7, EOGT, EPC2, ERCC3, ERCC4, ERCC6L2, ESCO2, ESF1, ETAA1, EVC, EXO1, EXOC8, EXOG, EXOSC6, EXOSC9, F2RL1, F3, FAM124A, FAM169A, FAM174A, FAM184A, FAM221A, FAM222A, FAM222B, FAM234B, FAM76B, FAM91A1, FAM9C, FANCM, FASTKD1, FASTKD3, FBXL3, FBXO21, FBXO28, FBXO33, FBXO38, FBXO43, FBXO45, FBXW7, FICD, FIGNL1, FKRP, FMNL2, FNDC3A, FNIP2, FOXD1, FOXD3, FOXI3, FRMD5, FRS3, FYN, FYRD1, FZD8, FZD9, GABPA, GCH1, GDPD1, GEMIN2, GET1-SH3BGR, GFPT1, GID4, GIN1, GIT2, GJA3, GJC1, GLB1L3, GLCE, GLRB, GLYAT, GMCL1, GNE, GOLGA8B, GOLGA8Q, GOLT1B, GORAB, GOSR1, GPALPP1, GPAM, GPATCH11, GPR156, GPR161, GPR176, GPR27, GPRASP2, GRK5, GRPEL2, GSDME, GTF2B, GTF2H2, GTF2H2C, GTF2H3, GTPBP8, HACE1, HAND1, HAS3, HAUS3, HAUS6, HBEGF, HCFC2, HEATR6, HELB, HELQ, HERC3, HERPUD2, HHEX, HHIP, HLA-DMB, HLA-DPA1, HLX, HMGCLL1, HMGXB4, HNRNPA1L2, HOXA11, HOXA3, HOXB6, HSD17B11, HSD17B7, HSF2, HSPA13, HSPA1A, HSPA1B, HSPA2, HYCC2, HYDIN, IFIT5, IFNAR2, IFNGR1, IFT56, IGSF9B, IKZF5, IL10RA, IL12A, IL17RD, IL20RB, IMMP1L, IMPA1, INPP5E, INSM2, INSR, INTS14, INTS15, INTS2, INTS7, IQCC, IRAK2, IRS2, ISL2, ISY1, ITGA1, JAG1, JMY, JRKL, KATNAL1, KATNBL1, KBTBD11, KBTBD6, KBTBD7, KBTBD8, KCND2, KCNH3, KCNH5, KCNK13, KCNN2, KCTD12, KCTD13, KCTD14, KDSR, KHDRBS3, KIAA0825, KIAA1143, KIAA1191, KIAA1586, KIDINS220, KIF14, KIF3A, KIF3B, KIF3C, KIF5A, KIF5B, KLF15, KLF2, KLF5, KLHDC1, KLHL11, KLHL15, KLHL2, KLHL20, KLHL28, KLHL42, KLHL8, KPNA5, KRABD5, KRR1, KRT222, LACC1, LANCL2, LCA5, LCLAT1, LEMD3, LGI3, LIG4, LIN52, LIN7C, LIN9, LIPT2, LMBRD2, LMO2, LMTK2, LONRF1, LOXL1, LPCAT2, LRGUK, LRIF1, LRP12, LRRC49, LRRC57, LRRC58, LRRC8C, LRRIQ1, LRRIQ3, LSM11, LSM6, LSP1, LYAR, LYSMD1, LYSMD3, LYSMD4, LZTS1, MAFG, MAGEE1, MAML1, MANEA, MAP2K4, MAP2K6, MAP3K10, MAP4K5, MAP7D2, MAP9, MAPK8, MAPRE2, MBD5, MBIP, MCM10, MCPH1, MDGA2, MED1, MED12L, MED13, MED27, MED30, MEFV, MEI4, MEIOC, MEIS2, MERTK, METTL4, MEX3B, MFAP3, MGAT4C, MIER3, MIGA1, MINPP1, MIS18A, MISO1, MITF, MKRN2OS, MMGT1, MMP14, MMS22L, MOB1B, MON1B, MOSPD2, MPV17L, MRPL44, MSANTD3-TMEFF1, MSANTD4, MSX1, MTBP, MTF2, MTFMT, MTMR2, MTMR8, MTRF1, MTX3, MUC6, MXD1, MYEF2, N4BP2L1, NAP1L2, NAPG, NATD1, NCOA7, NDST2, NEDD1, NEIL3, NEXMIF, NHLRC2, NKD1, NKD2, NKIRAS1, NKIRAS2, NKX2-8, NKX3-1, NOL9, NOVA1, NR4A2, NRDE2, NRXN3, NSL1, NSMCE3, NSUN3, NTS, NUDCD1, OBI1, ODAD2, OGFRL1, ONECUT1, ONECUT2, ORC6, OSBPL11, OSBPL8, OSCP1, OSTM1, OTUB2, OTUD1, OTUD6B, OTUD7A, OTULIN, OXGR1, OXNAD1, PABIR1, PACRGL, PAH, PAPOLG, PAQR3, PARG, PAX6, PAXIP1, PCDH20, PCDHA11, PCDHA4, PCDHA5, PCDHB1, PCDHB11, PCDHB16, PCDHB2, PCDHB3, PCDHB4, PCDHB6, PCDHB7, PCDHB9, PCDHGA1, PCDHGA3, PCDHGA4, PCDHGA6, PCDHGA7, PCDHGB1, PCDHGB2, PCLO, PCNX4, PDCD7, PDCL, PDE12, PDGFRL, PDP1, PDXP, PDZD8, PEDS1-UBE2V1, PELI1, PET117, PGBD1, PGBD2, PGF, PGGT1B, PGM2L1, PHAX, PHF20L1, PI4K2A, PID1, PIGA, PIK3R5, PJA1, PLAG1, PLEKHA3, PLEKHM3, PLK4, PLPP6, PMAIP1, PMP22, PNMA8A, POC5, PODXL, POGLUT2, POLB, POLR1F, POLR2C, POLR3A, POLR3F, POM121, POM121C, POMGNT2, POMK, POU3F2, POU4F3, PPIL3, PPP1R3C, PPP2R1B, PPTC7, PPWD1, PRDM10, PRDM4, PRKACB, PROX1, PRPF18, PRR18, PRXL2C, PSMC3IP, PSTK, PTAR1, PTCH2, PTER, PTPDC1, PTPRE, PTS, PYGO1, R3HCC1, RAB11FIP2, RAB21, RAB23, RAB27A, RAB2B, RAB3A, RAB8B, RAD54B, RAD54L2, RANBP6, RASGRP1, RASSF8, RB1CC1, RBAK, RBBP5, RBFOX3, RBM11, RBM22, RBM24, RBM48, RBSN, RC3H2, RCBTB1, RCBTB2, RDH12, RELT, RFX7, RGL1, RGPD8, RGS2, RGS9, RHEBL1, RIC8B, RIMOC1, RIMS4, RIOK1, RIPPLY3, RLN1, RMC1, RNASEL, RNF111, RNF122, RNF144A, RNF2, RNF6, RNF8, RNFT2, RNGTT, RP9, RPIA, RPS6KA6, RPS6KB1, RPS6KL1, RRAGD, RRP1B, RSPH4A, RTTN, RUMY4, RUNDC3B, SACS, SAMD15, SAMD8, SAMD9, SAMTOR, SAV1, SAXO6, SAYSD1, SCAI, SCAND3, SCML2, SCN4B, SDE2, SEC24A, SEC24D, SECISBP2L, SENP2, SENP5, SESTD1, SFMBT1, SFR1, SFXN1, SGCB, SGO1, SGTB, SH2B3, SH3BGRL2, SHCBP1, SHLD1, SHOX2, SIKE1, SIMC1, SIPA1L2, SIRT1, SKA1, SKIDA1, SKP2, SLC12A6, SLC16A1, SLC16A9, SLC22A1, SLC22A16, SLC23A2, SLC25A4, SLC26A2, SLC2A12, SLC2A5, SLC30A6, SLC35A5, SLC35B4, SLC35D1, SLC41A1, SLC45A4, SLC4A1AP, SLC60A1, SLC60A2, SLC67A2, SLC9A9, SLC9B1, SLC9B2, SLCO4C1, SLF1, SLF2, SLU7, SMARCAD1, SMC5, SMCO4, SMG8, SMIM15, SNAPC1, SNPH, SNRK, SNRNP48, SNX16, SOCS7, SORBS1, SOX5, SP4, SPART, SPATA6L, SPDL1, SPEF1, SPICE1, SPIN4, SPINDOC, SPMIP4, SPRTN, SPRY2, SPRY4, SPTY2D1, SRSF4, SRSF6, ST3GAL3, STAM, STAMBPL1, STK38L, STK4, STOX1, STX11, STX16, STXBP1, SUSD5, SYCP2L, SYNM, SYNRG, SYT3, TAF13, TAF1A, TAF2, TAF3, TAF4B, TAGLN3, TANGO6, TBC1D22B, TBC1D31, TBCCD1, TBP, TBPL1, TCEAL9, TCP11L1, TCTN2, TDG, TENT4A, TENT4B, TENT5A, TERF2IP, TET1, TEX15, TEX30, TFCP2L1, TGDS, THAP1, THAP10, THEMIS2, THUMPD1, TIMM23B, TIPE3, TIPIN, TIRAP, TLR1, TLR3, TLR6, TMCC2, TMCC3, TMED7-TICAM2, TMED8, TMEM117, TMEM128, TMEM132B, TMEM161B, TMEM170A, TMEM170B, TMEM171, TMEM184C, TMEM209, TMEM216, TMEM263, TMEM39A, TMEM64, TMEM68, TMEM74, TMF1, TMOD2, TMTC3, TNFAIP3, TNFRSF11A, TNFSF4, TNKS, TOR1AIP1, TP53TG3, TPST1, TRA2A, TRABD2B, TRAF6, TRAFD1, TRAK2, TRAM1L1, TRANK1, TRIM21, TRIM23, TRIM68, TRMT11, TRMT6, TRUB1, TSC22D2, TSHZ1, TSPAN33, TTBK2, TTC23, TTC5, TTI2, TTPA, TTPAL, TUBE1, TUBGCP5, TULP3, TVP23B, UBE2D1, UBE2W, UBN2, UHMK1, ULBP2, ULBP3, USF3, USH1C, USP30, USP42, VAMP4, VPS37A, WDCP, WDR19, WDR24, WDR47, WHAMM, XK, YARS2, YIPF4, YOD1, YPEL1, YPEL2, ZBTB11, ZBTB39, ZBTB41, ZBTB43, ZBTB6, ZC2HC1A, ZC3H12C, ZC3H6, ZC3HC1, ZCCHC14, ZCCHC4, ZCCHC9, ZDBF2, ZDHHC13, ZDHHC17, ZDHHC21, ZFAT, ZFHX4, ZFP30, ZFP37, ZFYVE27, ZGRF1, ZIC3, ZIK1, ZKSCAN8, ZMYM1, ZNF10, ZNF100, ZNF157, ZNF211, ZNF222, ZNF227, ZNF23, ZNF25, ZNF254, ZNF26, ZNF280A, ZNF280C, ZNF287, ZNF30, ZNF300, ZNF304, ZNF322, ZNF335, ZNF354C, ZNF365, ZNF382, ZNF385B, ZNF420, ZNF426, ZNF430, ZNF445, ZNF45, ZNF461, ZNF483, ZNF490, ZNF492, ZNF507, ZNF518A, ZNF527, ZNF529, ZNF567, ZNF568, ZNF569, ZNF585A, ZNF614, ZNF618, ZNF621, ZNF625, ZNF626, ZNF646, ZNF681, ZNF684, ZNF697, ZNF711, ZNF716, ZNF724, ZNF727, ZNF729, ZNF730, ZNF74, ZNF746, ZNF764, ZNF770, ZNF777, ZNF780B, ZNF793, ZNF821, ZNF829, ZNF85, ZNF850, ZNF883, ZNF91, ZNF92, ZNF98, ZNF99, ZRANB1, ZSCAN12, ZSCAN25, ZSCAN26, ZSWIM3, ZSWIM5, ZSWIM6, ZUP1, ZXDA
